Paper: PMC1635984
Source: Rummagene, which extracts columns of genes from supplementary tables. Genes are given as human symbols even where the study used another organism, and not in the table's order.

Column: 1471-2164-7-279.nxml--name
Caption: previously described [46]. Primers were designed with the assistance of the Primer 3 program [**5**]  List of used primers, their temperature and MgCl optimum and length of productGAPDHVRK2GM2ACRYABDRPLADIO2PSMBROK1PLCG1KRT19
Genes (9): GAPDH, DDX52, PLCG1, GM2A, DIO2, ATN1, CRYAB, KRT19, VRK2
